Paper: PMC11593603
Gene lists read by software from the paper's tables and supplementary files (Rummagene). Names were converted to human gene symbols, whatever the organism studied; row order is not kept.

Column: ijms-25-11915.nxml-Table_2-Gene
Genes (13): EXO1, AIRE, ATG7, XPNPEP2, BMPR1A, POLG, ERCC6, BNC1, SOX8, GNAS, BMPR1B, TGFBR3, LMNA

Column: ijms-25-11915.nxml-Table_3-Gene
Genes (23): AR, RECQL4, WRN, ESR1, ATM, BMPR1B, INHA, BMPR2, CSMD1, AMH, PCCB, FANCM, LONP1, FOXO3, STAR, WDR62, ERCC6, GDF9, GNAS, POLG, HSD17B4, PMM2, POF1B
